Gene lists read by software from the paper's tables and supplementary files (Rummagene). Names were converted to human gene symbols, whatever the organism studied; row order is not kept.

Genes (5): EP300, KAT2A, KAT6A, KAT8, MLLT3
Column: mco-22-05-02834.nxml-Table_II-Regulatory_molecules

Paper: PMC11948463
